Paper: PMC2668713
Source: Rummagene, which extracts columns of genes from supplementary tables. Genes are given as human symbols even where the study used another organism, and not in the table's order.

Column: v1.xml-Table_2-Gene; v1.xml-Table_3-Gene; v2.xml-Table_2-Unnamed_0; v2.xml-Table_3-Unnamed_0
Genes (5): KCNE1, KCNE2, KCNH2, NOS1AP, SCN5A
